Paper: PMC9234104
Gene lists read by software from the paper's tables and supplementary files (Rummagene). Names were converted to human gene symbols, whatever the organism studied; row order is not kept.

Column: v1.xml-Table_1-Chemokine_Receptors
Genes (15): CCR1, CCR10, CCR2, CCR3, CCR4, CCR5, CCR6, CCR7, CCR9, CX3CR1, CXCR1, CXCR2, CXCR3, CXCR4, CXCR5
